Paper: PMC3995048
Source: Rummagene, which extracts columns of genes from supplementary tables. Genes are given as human symbols even where the study used another organism, and not in the table's order.

Column: fonc-04-00079.nxml--Gene
Caption: The PCR primers and conditions are listed in Table **1**  Primer sequences and PCR conditionsEXT1EXT2NDST1NDST2GLCE3-OST1SULF1SULF2HPSEGAPDH
Genes (9): GLCE, NDST2, HPSE, EXT1, NDST1, SULF2, EXT2, GAPDH, SULF1
